Paper: PMC12630872
Gene lists read by software from the paper's tables and supplementary files (Rummagene). Names were converted to human gene symbols, whatever the organism studied; row order is not kept.

Column: 41467_2025_65251_MOESM4_ESM.xlsx-Source_Data_Table_25-Amino_acid_change
Genes (11): NAMPT, RELN, LTF, AMACR, CR1, GC, SI, MLC1, MASTL, CFTR, MITF

Column: 41467_2025_65251_MOESM4_ESM.xlsx-Source_Data_Table_26-Amino_acid_change
Genes (5): MITF, NAMPT, MLC1, GC, CR1
